Paper: PMC7198026
Source: Rummagene, which extracts columns of genes from supplementary tables. Genes are given as human symbols even where the study used another organism, and not in the table's order.

Column: 1415-4757-GMB-43-1-e20180160.nxml--Activators
Caption: of the IL-6 family ligands (consisting of CNTF, LIF, CT-1, IL27, and oncostatin M) (**Table 1**)  Activators and inhibitors of STAT-3CytokinesCardiotrophin-1IFN-γIL-6IL-10IL-11IL-21IL-27LIGHTMIP-1αRANTESSLF25MCP-1CNTFIL-5IL-9IL-12IL-22TNF-α
Genes (11): CCL2, CCL5, CNTF, IL10, IL11, IL22, IL27, IL5, IL6, IL9, TNFSF14
